Gene lists read by software from the paper's tables and supplementary files (Rummagene). Names were converted to human gene symbols, whatever the organism studied; row order is not kept.

Genes (2206): AAAS AACS AARS1 AARSD1 AASDHPPT AATF ABCE1 ABCF1 ABCF2 ABHD14B ABL1 ABT1 ACACA ACADM ACAT1 ACAT2 ACIN1 ACLY ACO2 ACOT13 ACOT9 ACP1 ACSL1 ACSL3 ACSL4 ACSM3 ACSS2 ACTA1 ACTA2 ACTBL2 ACTG1 ACTL6A ACTN4 ACTR1A ACTR2 ACTR3 ADAMTSL4 ADAR ADD1 ADH5 ADNP ADRM1 ADSS2 AFDN AFG2A AFG3L2 AGFG1 AGO2 AHCTF1 AHCY AHCYL1 AHCYL2 AHNAK AHSG AIFM1 AIFM2 AIMP1 AIMP2 AIP AK2 AK4 AK6 AKAP8 AKAP8L AKR1C1 AKR7A2 ALB ALDH16A1 ALDH18A1 ALDH1A2 ALDH1B1 ALDOA ALDOC ALKBH4 ALYREF ANAPC1 ANAPC5 ANAPC7 ANK1 ANKFY1 ANKRD17 ANLN ANP32A ANP32B ANP32E ANXA1 ANXA11 ANXA2 ANXA7 AP1B1 AP1G1 AP2A1 AP2A2 AP2B1 AP2M1 AP2S1 AP3B1 AP3D1 AP3M1 AP3S1 AP5Z1 APEX1 API5 APOBEC3C APOE APOH APRT AQR ARCN1 ARF1 ARF4 ARF5 ARF6 ARFGAP2 ARGLU1 ARHGEF1 ARHGEF2 ARID1A ARID2 ARID3A ARIH2 ARL1 ARL2 ARL8B ARMC10 ARPC1B ARPC2 ARPC3 ARPC4 ASCC1 ASCC3 ASF1A ASF1B ASH2L ASNS ASPM ATAD3A ATAD3B ATIC ATP5F1A ATP5F1B ATP5F1C ATP5IF1 ATP5ME ATP5MF ATP5MG ATP5MK ATP5PB ATP5PO ATP6AP2 ATP6V0D1 ATP6V1A ATP6V1B2 ATP6V1E1 ATP6V1F ATP6V1G1 ATXN10 ATXN2 ATXN2L AURKB AVL9 BABAM1 BAG2 BAG6 BAIAP2 BAZ1A BAZ1B BAZ2A BCAS2 BCCIP BCL2L1 BCL9L BCLAF1 BCR BDH2 BIRC6 BLM BMP2K BMS1 BOLA2 BOP1 BPTF BRAT1 BRIX1 BRK1 BSG BTAF1 BTF3 BTK BUB3 BUD23 BUD31 BYSL BZW1 BZW2 C1QBP C8orf33 CACYBP CAD CALB1 CAND1 CANX CAP1 CAPN1 CAPN2 CAPNS1 CAPRIN1 CAPZA1 CAPZA2 CAPZB CARHSP1 CARM1 CASC3 CASP6 CAT CAVIN1 CBFB CBR1 CBX1 CBX3 CBX5 CCAR1 CCAR2 CCDC124 CCDC137 CCDC170 CCDC47 CCDC59 CCDC86 CCNB1 CCNB2 CCNH CCNT1 CCT2 CCT3 CCT4 CCT5 CCT6A CCT7 CCT8 CD2AP CD2BP2 CDC23 CDC27 CDC37 CDC42 CDC45 CDC5L CDC73 CDCA5 CDCA8 CDK11A CDK2 CDK4 CDK5 CDK5RAP2 CDK6 CDK7 CDK9 CEBPZ CELF1 CELF2 CENPC CENPF CENPV CEP170 CEP85 CFAP20 CFL1 CGGBP1 CHAF1B CHCHD1 CHCHD3 CHD1 CHD4 CHD7 CHERP CHID1 CHMP2A CHTOP CIAO1 CIAO2B CIAPIN1 CIP2A CIRBP CISD1 CISD2 CIT CIZ1 CKAP5 CKB CKMT1A CKS1B CKS2 CLASP1 CLASP2 CLIC1 CLIC2 CLIC4 CLIC5 CLINT1 CLNS1A CLP1 CLPB CLPX CLTA CLTC CMAS CMBL CMIP CMPK1 CMSS1 CNBP CNN1 CNN2 CNOT1 CNOT4 CNOT7 CNOT9 COASY COIL COL18A1 COL7A1 COLGALT1 COMMD2 COMMD3 COMT COPA COPB1 COPB2 COPE COPG1 COPG2 COPS2 COPS3 COPS4 COPS5 COPS6 COPS7B COPS8 COPZ1 COQ6 CORO1B CORO1C CORO2A CORO7 COTL1 COX5A COX6B1 COX6C COXFA4 CPEB4 CPNE1 CPNE3 CPSF1 CPSF2 CPSF3 CPSF4 CPSF6 CPSF7 CPVL CRADD CRKL CRNKL1 CRTC2 CS CSDE1 CSE1L CSK CSNK1A1 CSNK1D CSNK2A1 CSNK2A2 CSNK2B CSRP1 CSTB CSTF1 CSTF2 CSTF3 CT45A5 CTBP1 CTNNBL1 CTNND1 CTPS1 CTR9 CTSB CTU1 CUL1 CUL2 CUL4B CWC22 CWC27 CXorf38 CYC1 CYCS CYFIP1 DAB2 DAD1 DAP3 DARS1 DAZAP1 DBN1 DCAF1 DCAF13 DCAF16 DCAF7 DCD DCK DCTN1 DCTN2 DCTN3 DCTN5 DCUN1D5 DCXR DDA1 DDB1 DDOST DDRGK1 DDT DDX1 DDX10 DDX17 DDX18 DDX19A DDX20 DDX21 DDX23 DDX24 DDX27 DDX39A DDX3X DDX41 DDX42 DDX46 DDX47 DDX49 DDX5 DDX50 DDX51 DDX52 DDX54 DDX56 DDX6 DECR1 DEF6 DEK DGCR6L DHFR DHRS1 DHX15 DHX16 DHX29 DHX30 DHX36 DHX37 DHX38 DHX8 DHX9 DIAPH1 DIDO1 DIMT1 DIS3 DKC1 DLAT DLD DLGAP5 DLST DMD DNAAF10 DNAAF5 DNAH14 DNAH6 DNAH9 DNAJA1 DNAJA2 DNAJB1 DNAJB4 DNAJB6 DNAJC19 DNAJC2 DNAJC7 DNAJC8 DNAJC9 DNM2 DNMT1 DNTTIP2 DOCK2 DOCK8 DPH5 DPM1 DPY30 DRG1 DRG2 DSG1 DSP DST DTL DTYMK DUS3L DUSP12 DUSP3 DUSP9 DUT DVL2 DVL3 DYNC1H1 DYNLL1 DYNLL2 DYNLT1 EBNA1BP2 ECH1 ECI1 ECI2 ECPAS EDC3 EDC4 EDF1 EEA1 EED EEF1A1 EEF1B2 EEF1D EEF1E1 EEF1G EEF2 EFTUD2 EHD1 EHD2 EHD4 EIF1 EIF1AX EIF2A EIF2AK2 EIF2B1 EIF2B2 EIF2B3 EIF2B4 EIF2B5 EIF2S1 EIF2S2 EIF2S3 EIF3A EIF3B EIF3C EIF3D EIF3E EIF3F EIF3G EIF3H EIF3I EIF3J EIF3K EIF3L EIF3M EIF4A1 EIF4A3 EIF4B EIF4E EIF4E2 EIF4ENIF1 EIF4G1 EIF4G2 EIF4G3 EIF4H EIF5 EIF5A EIF5B EIF6 ELAVL1 ELOB ELOC ELP2 ELP3 EMC1 EMC2 EMC3 EMC6 EMC7 EMC8 EMD EMG1 ENO1 ENY2 EP300 EP400 EPB41 EPB41L2 EPPK1 EPRS1 EPS15 ERC1 ERCC2 ERCC3 ERH ERLIN2 ERP44 ESCO2 ESD ESS2 ESYT1 ESYT2 ETF1 ETFA ETFB EWSR1 EXOC3 EXOSC1 EXOSC10 EXOSC2 EXOSC3 EXOSC4 EXOSC5 EXOSC6 EXOSC7 EXOSC8 EXOSC9 EZH2 EZR FAM120A FAM50A FANCD2 FANCI FARSA FARSB FASN FASTKD4 FAT1 FAU FBL FBLN1 FBXL12 FCF1 FDFT1 FDXR FEN1 FERMT3 FGF2 FH FHL3 FIP1L1 FKBP1A FKBP3 FKBP4 FKBP5 FLG2 FLII FLNA FLNB FLNC FLOT1 FLOT2 FN1 FN3K FRG1 FSCN1 FTH1 FTSJ3 FUBP1 FUBP3 FUNDC2 FUS FXR1 G3BP1 G3BP2 G6PD GABPA GAK GALE GALK1 GANAB GAPDH GAPVD1 GAR1 GART GATA1 GATAD2A GATAD2B GATD1 GCLM GCN1 GDI2 GEMIN4 GEMIN5 GEMIN6 GET3 GFUS GID8 GIGYF1 GIGYF2 GINS1 GINS3 GLG1 GLO1 GLRX3 GLUD1 GLYR1 GMPPA GMPR GMPS GNAI3 GNB1 GNB1L GNB2 GNE GNL2 GNL3 GOLGA2 GOLGB1 GORASP2 GOT2 GPI GPKOW GRB2 GRWD1 GSE1 GSPT1 GSTK1 GSTM2 GSTO1 GSTP1 GTF2A2 GTF2B GTF2F2 GTF2H2 GTF2H3 GTF2H4 GTF2I GTF3C1 GTF3C3 GTF3C4 GTF3C5 GTPBP4 GTSF1 H1-10 H1-2 H1-4 H1-5 H2AC11 H2AC21 H2AX H2AZ2 H2BC17 H2BC26 H2BC9 H3C15 H4C16 HADHA HADHB HAT1 HAUS1 HBA1 HBD HBE1 HBG1 HBG2 HBQ1 HBS1L HBZ HCFC1 HDAC1 HDAC2 HDAC3 HDLBP HEATR1 HELZ HEMK2 HEPH HERC1 HERC2 HGFAC HGH1 HHEX HIC2 HINT1 HINT3 HMBS HMG20A HMG20B HMGA1 HMGB1 HMGB2 HMGB3 HMGCS1 HNRNPA0 HNRNPA1 HNRNPA2B1 HNRNPA3 HNRNPAB HNRNPC HNRNPD HNRNPDL HNRNPF HNRNPH1 HNRNPH2 HNRNPH3 HNRNPK HNRNPL HNRNPLL HNRNPM HNRNPR HNRNPU HNRNPUL1 HNRNPUL2 HOXB9 HP1BP3 HPRT1 HRNR HSD17B10 HSD17B11 HSD17B4 HSP90AA1 HSP90AB1 HSP90B1 HSPA14 HSPA1A HSPA1L HSPA4 HSPA4L HSPA5 HSPA8 HSPA9 HSPB1 HSPBP1 HSPD1 HSPE1 HSPG2 HSPH1 HTATIP2 HUWE1 HYDIN IARS1 IDH2 IDH3A IDI1 IFITM2 IGF2BP1 IGF2BP2 IGF2BP3 IK IKZF1 ILF2 ILF3 ILK ILKAP IMMT IMP3 IMP4 IMPDH2 INCENP INPPL1 INTS1 INTS13 INTS3 INTS9 IPO4 IPO5 IPO7 IPO8 IPO9 IQGAP1 IQGAP2 IRAK1 IRF2BP1 IRF2BP2 IRGC ITGA5 ITGAM ITGAV ITGB1 ITPA ITPR2 JAG2 JUP KARS1 KAT2A KAT6B KDM1A KDM3B KDM5C KEAP1 KGD4 KHDC4 KHDRBS1 KHSRP KIDINS220 KIF11 KIF14 KIF18B KIF22 KIF2A KIF2C KIF4A KIF5B KIFC1 KPLCE KPNA1 KPNA2 KPNA3 KPNA4 KPNA6 KPNB1 KPRP KRR1 KRT1 KRT10 KRT14 KRT16 KRT17 KRT18 KRT19 KRT2 KRT3 KRT4 KRT5 KRT6A KRT6B KRT6C KRT77 KRT78 KRT8 KRT9 KTI12 KTN1 LANCL1 LAP3 LARP1 LARP4 LARP4B LARP7 LARS1 LAS1L LASP1 LBR LCMT1 LCP1 LDB1 LDHA LDHB LGALS1 LGTN LIG1 LIG3 LIMS1 LIN28B LLPH LMNA LMNB1 LMNB2 LMO2 LONP1 LRBA LRPPRC LRRC47 LRRC59 LSM12 LSM14A LSM2 LSM3 LSM4 LSM6 LSM7 LSM8 LTN1 LUC7L2 LUC7L3 LYAR LYPLA1 LYPLA2 LYPLAL1 LYRM4 MACF1 MACROD1 MACROH2A1 MAD2L1 MAFG MAGEA1 MAGEC1 MAGOHB MAGT1 MAK16 MAP4 MAP4K4 MAPK1 MAPK14 MAPK3 MAPK8 MAPKAPK2 MAPRE1 MAPRE2 MAT2A MAT2B MATR3 MBD3 MBNL1 MCM2 MCM3 MCM4 MCM5 MCM6 MCM7 MCRIP2 MCTS1 MDC1 MDH2 MDN1 MED12 MED20 MED22 MEMO1 MEN1 MEPCE METAP1 METTL1 METTL13 METTL14 METTL2B METTL9 MFAP1 MGST2 MIF MKI67 MKRN2 MLF2 MLST8 MMGT1 MMS19 MOB2 MOGS MORC3 MORF4L1 MOV10 MPG MPHOSPH10 MPLKIP MPP1 MRE11 MRI1 MRPL1 MRPL11 MRPL12 MRPL13 MRPL14 MRPL15 MRPL17 MRPL18 MRPL2 MRPL22 MRPL23 MRPL27 MRPL3 MRPL37 MRPL39 MRPL43 MRPL45 MRPL48 MRPL53 MRPL55 MRPS11 MRPS16 MRPS2 MRPS21 MRPS22 MRPS23 MRPS26 MRPS27 MRPS28 MRPS34 MRPS5 MRPS6 MRPS7 MRTO4 MSH2 MSH6 MSI2 MSN MT-CO2 MTA1 MTA2 MTDH MTHFD1 MTHFD1L MTHFD2 MTHFR MTOR MTPN MTREX MTX2 MVB12A MVK MYBBP1A MYCBP MYD88 MYH10 MYH9 MYL12B MYL4 MYL6 MYO18A MYO1D NAA10 NAA15 NAA50 NACA NAMPT NANS NAP1L1 NAP1L4 NAPA NAPG NASP NAT10 NCAPD2 NCAPD3 NCAPG NCAPG2 NCBP1 NCOA3 NCOR2 NDC80 NDUFA2 NDUFA3 NDUFA5 NDUFA6 NDUFA7 NDUFB10 NDUFB4 NDUFB9 NDUFC2 NDUFS1 NDUFS3 NDUFS8 NDUFV1 NDUFV2 NEK7 NELFA NELFB NELFCD NEMF NGDN NHP2 NIFK NIN NIP7 NIPBL NIPSNAP1 NIPSNAP2 NKRF NLE1 NLRP2 NLRP7 NMD3 NME2 NMNAT1 NMRAL1 NMT1 NOB1 NOC2L NOC3L NOC4L NOL10 NOL11 NOL6 NOL7 NOLC1 NONO NOP10 NOP14 NOP16 NOP2 NOP53 NOP56 NOP58 NOP9 NOSIP NPLOC4 NPM1 NPM3 NQO1 NRAS NRM NSA2 NSF NSMCE1 NSMCE3 NSMCE4A NSUN2 NSUN5 NSUN6 NTMT1 NTPCR NUB1 NUBP2 NUCLEOLIN NUDC NUDCD2 NUDT16L1 NUDT21 NUDT4 NUDT5 NUF2 NUFIP2 NUMA1 NUMB NUP107 NUP133 NUP153 NUP155 NUP160 NUP188 NUP205 NUP210 NUP214 NUP35 NUP37 NUP43 NUP50 NUP54 NUP58 NUP62 NUP85 NUP88 NUP93 NUP98 NUSAP1 NUTF2 NXF1 NXT1 OARD1 OAT OGDH OGT OLA1 ORC3 ORC4 ORC5 ORC6 OSBP OSGEP OSTC OSTF1 OTUD6B OXSR1 P2RY11 P3H1 PA2G4 PABPC1 PABPC4 PAFAH1B2 PAFAH1B3 PAICS PAK1IP1 PAM16 PANK4 PAPSS1 PARK7 PARN PARP1 PAXBP1 PBK PBRM1 PCBD2 PCBP1 PCBP2 PCGF5 PCID2 PCM1 PCMT1 PCNA PCNT PCSK9 PCYT2 PDAP1 PDC PDCD10 PDCD11 PDCD2L PDCD4 PDCD5 PDCD6 PDCD6IP PDCD7 PDHA1 PDHB PDIA3 PDIA5 PDIA6 PDLIM1 PDLIM4 PDLIM5 PDLIM7 PDS5A PDS5B PDXP PEF1 PELO PELP1 PES1 PFDN1 PFDN2 PFDN6 PFKFB4 PFKL PFKM PFKP PFN1 PGAM5 PGD PGK1 PHB1 PHB2 PHF19 PHF5A PHF6 PHGDH PHLDB1 PHPT1 PI4KA PIAS1 PICALM PIH1D1 PIK3C2A PIN1 PITHD1 PITX1 PKM PKP1 PKP3 PLEC PLK1 PLOD1 PLOD3 PLRG1 PLXNA1 PMF1 PMM2 PMPCA PMVK PNKP PNN PNO1 PNPT1 POGZ POLA1 POLB POLD1 POLD2 POLDIP2 POLDIP3 POLE POLR1A POLR1B POLR1C POLR1D POLR1E POLR2A POLR2B POLR2C POLR2E POLR2G POLR2H POLR2J POLR3A POLR3B POP1 POP4 POP7 POTEF POU2F1 PPA1 PPFIA1 PPIA PPIB PPID PPIE PPIF PPIG PPIH PPIL1 PPIL2 PPIL3 PPIL4 PPIP5K1 PPIP5K2 PPM1G PPME1 PPP1CA PPP1CB PPP1CC PPP1R10 PPP1R12A PPP1R13L PPP1R8 PPP2CB PPP2R1A PPP2R1B PPP2R2A PPP2R5D PPP4C PPP6C PQBP1 PRAME PRCC PRDX1 PRDX2 PRDX3 PRDX5 PRDX6 PRIM1 PRIM2 PRKAG1 PRKCB PRKDC PRKRA PRMT1 PRMT5 PRMT6 PRMT7 PRPF19 PRPF3 PRPF31 PRPF38A PRPF39 PRPF4 PRPF40A PRPF6 PRPF8 PRPS1 PRPS2 PRPSAP2 PRRC2A PRRC2C PSIP1 PSMA1 PSMA2 PSMA3 PSMA4 PSMA5 PSMA6 PSMA7 PSMB1 PSMB2 PSMB3 PSMB4 PSMB5 PSMB6 PSMB7 PSMC1 PSMC2 PSMC3 PSMC4 PSMC5 PSMC6 PSMD1 PSMD10 PSMD11 PSMD12 PSMD13 PSMD14 PSMD2 PSMD3 PSMD4 PSMD5 PSMD6 PSMD7 PSMD8 PSMD9 PSME3 PSMF1 PSMG1 PSMG2 PSMG3 PSPC1 PSTPIP2 PTBP1 PTBP3 PTCD3 PTGES2 PTGES3 PTP4A2 PTPMT1 PTPN1 PTPN2 PTPN23 PTRH2 PTRHD1 PUF60 PUM1 PUM2 PUM3 PURA PWP2 PXN PYCR1 PYCR2 PYCR3 QKI QPCTL QPRT QRICH1 RAB10 RAB11A RAB13 RAB14 RAB1A RAB23 RAB27A RAB35 RAB3GAP2 RAB5A RAB5C RAB8A RAB8B RABGGTB RABL3 RAC1 RAC2 RACK1 RAD21 RAD23B RAD50 RAD54L2 RAE1 RALB RALY RAN RANBP1 RANBP2 RANGAP1 RAP1A RAP1B RAP2B RARS1 RAVER1 RAVER2 RBBP4 RBBP5 RBBP7 RBFOX2 RBM10 RBM12 RBM12B RBM14 RBM15 RBM17 RBM22 RBM25 RBM26 RBM27 RBM28 RBM3 RBM33 RBM34 RBM38 RBM39 RBM4 RBM42 RBM47 RBM4B RBM7 RBM8A RBMX RBMXL1 RBPMS2 RCC1 RCC2 RCL1 RCOR1 RDH11 RDH13 RECQL RELA RELN REXO4 RFC1 RFC2 RFC3 RFC4 RFC5 RGS10 RHEB RHOA RHOC RHOG RHOXF2 RIC8A RIF1 RING1 RMND1 RNASEH2A RNF114 RNF126 RNF138 RNF20 RNF213 RNF214 RNF40 RNGTT RNH1 RNMT RNPS1 RO60 RPA1 RPA2 RPA3 RPAP3 RPF1 RPF2 RPIA RPL10 RPL10A RPL11 RPL12 RPL13 RPL13A RPL14 RPL15 RPL17 RPL18 RPL18A RPL19 RPL21 RPL22 RPL23 RPL23A RPL24 RPL26 RPL26L1 RPL27 RPL27A RPL28 RPL29 RPL3 RPL30 RPL31 RPL32 RPL34 RPL35 RPL35A RPL36 RPL36A RPL36AL RPL37A RPL38 RPL4 RPL5 RPL6 RPL7 RPL7A RPL7L1 RPL8 RPL9 RPLP0 RPLP2 RPN1 RPN2 RPP14 RPP25L RPP30 RPP38 RPRD1A RPRD1B RPRD2 RPS10 RPS11 RPS12 RPS13 RPS14 RPS15 RPS15A RPS16 RPS17 RPS18 RPS19 RPS19BP1 RPS2 RPS20 RPS21 RPS23 RPS24 RPS25 RPS26 RPS27A RPS27L RPS28 RPS29 RPS3 RPS3A RPS4X RPS5 RPS6 RPS6KA1 RPS6KA3 RPS7 RPS8 RPS9 RPSA RRBP1 RRM1 RRM2 RRP1 RRP12 RRP15 RRP1B RRP8 RRP9 RRS1 RSF1 RSL1D1 RSL24D1 RSU1 RTCA RTCB RTL8C RTRAF RUNX1 RUVBL1 RUVBL2 S100A11 S100A8 SACK1A SAE1 SAFB SAFB2 SAMHD1 SAMSN1 SAP18 SAP30BP SAR1A SAR1B SARNP SART1 SART3 SASS6 SATB2 SBDS SBNO1 SCAF11 SCAF4 SCAF8 SCRIB SCYL2 SDAD1 SDHA SDSL SEC13 SEC16A SEC22B SEC23B SEC23IP SEC31A SEC61A1 SEC61B SEH1L SEPTIN11 SEPTIN7 SEPTIN9 SERBP1 SERPINB6 SERPINB9 SERPINH1 SET SF1 SF3A1 SF3A3 SF3B1 SF3B2 SF3B3 SF3B5 SF3B6 SFPQ SGTA SH3GLB1 SH3GLB2 SHMT2 SHROOM3 SIN3A SKIC8 SKP1 SKP2 SLC25A1 SLC25A3 SLC25A5 SLC25A6 SLIRP SLTM SLX9 SMAP1 SMAP2 SMARCA4 SMARCA5 SMARCB1 SMARCC1 SMARCC2 SMARCD1 SMARCD2 SMARCE1 SMC1A SMC2 SMC3 SMC4 SMC5 SMC6 SMCHD1 SMG1 SMG7 SMG9 SMN1 SMPD4 SMU1 SNAP23 SNAP29 SND1 SNF8 SNRNP200 SNRNP40 SNRNP70 SNRPA SNRPA1 SNRPB SNRPB2 SNRPD1 SNRPD2 SNRPD3 SNRPE SNRPF SNRPG SNU13 SNW1 SNX3 SNX9 SON SPAG9 SPC24 SPC25 SPEN SPOUT1 SPRR2A SPTA1 SPTAN1 SPTBN1 SPTBN2 SPTLC1 SQSTM1 SRCAP SREK1 SRI SRM SRP14 SRP19 SRP54 SRP68 SRP72 SRP9 SRPK1 SRPK2 SRPRA SRPRB SRRM1 SRRM2 SRRT SRSF1 SRSF10 SRSF11 SRSF2 SRSF3 SRSF4 SRSF5 SRSF6 SRSF7 SRSF9 SRXN1 SSB SSBP1 SSBP3 SSR1 SSR4 SSRP1 SSU72 STAG2 STAT1 STAT3 STAT5A STAT6 STAU1 STAU2 STEEP1 STIP1 STK26 STK4 STMN1 STOM STOML2 STON2 STRAP STRBP STUB1 STX4 SUB1 SUGP2 SUGT1 SULT1A1 SULT1A3 SUMF2 SUMO1 SUMO3 SUPT16H SUPT4H1 SUPT5H SUPT6H SUPV3L1 SURF6 SUZ12 SYK SYMPK SYNCRIP SYNE1 TAF15 TAGLN2 TALDO1 TARDBP TARS1 TBC1D15 TBCA TBCB TBCE TBL1XR1 TBL2 TBL3 TBPL1 TCAF1 TCEA1 TCERG1 TCF12 TCF20 TCF3 TCOF1 TCP1 TELO2 TES TEX10 TFAM TFB2M TFCP2 TFIP11 TFRC THBS1 THOC1 THOC2 THOC3 THOC5 THOC6 THOC7 THRAP3 THYN1 TIA1 TIAL1 TIMELESS TIMM13 TIMM21 TIMM50 TJP1 TK1 TKT TLE5 TLN1 TLN2 TMA16 TMA7 TMCO1 TMEM214 TMOD3 TMPO TNFSF9 TNPO1 TNPO3 TNRC6B TOE1 TOMM20 TOMM34 TOP1 TOP2A TOP2B TOP3B TOPBP1 TOR1AIP2 TOR1B TP53RK TPI1 TPM3 TPP1 TPR TPX2 TRA2A TRA2B TRAP1 TRAPPC1 TRAPPC3 TRAPPC4 TRAPPC5 TRIM21 TRIM24 TRIM25 TRIM28 TRIM33 TRIM56 TRIP11 TRIP13 TRIP6 TRMT1 TRMT10C TRMT112 TRMT1L TRMT2A TRRAP TSC2 TSEN34 TSFM TSG101 TSLIG2 TSLIG3A TSLIG3B TSN TSNAX TSR1 TTC27 TTC4 TTC9C TTI2 TTLL12 TTN TUBA1A TUBA1B TUBA1C TUBA4A TUBAL3 TUBB TUBB2A TUBB3 TUBB4B TUBB6 TUBG1 TUBGCP2 TUFM TUT4 TXN TXNDC17 TXNL1 TXNL4A TYMS U2AF1 U2AF2 U2SURP UBA1 UBA2 UBA52 UBA6 UBAC1 UBAP2 UBAP2L UBE2D3 UBE2I UBE2L3 UBE2M UBE2N UBE2S UBE2V1 UBL4A UBL5 UBQLN1 UBQLN2 UBQLN4 UBR4 UBR5 UBTF UBXN1 UCHL3 UCHL5 UCK2 UFD1 UFL1 UGDH UHRF1 UMPS UNC13D UNC45A UPF1 UPF2 UPF3B UQCC5 UQCRC1 UQCRC2 UQCRQ URB1 URB2 UROD USP10 USP14 USP15 USP20 USP34 USP39 USP48 USP5 USP7 USP9X UTP11 UTP14A UTP15 UTP18 UTP20 UTP25 UTP3 UTP4 UTP6 UTRN UXT VAMP8 VAPA VAPB VARS1 VASP VBP1 VCL VCP VDAC1 VDAC2 VIM VIRMA VPS25 VPS28 VPS29 VPS35 VPS37B VPS4A VRK1 WARS1 WDHD1 WDR1 WDR12 WDR18 WDR3 WDR33 WDR36 WDR43 WDR46 WDR5 WDR70 WDR74 WDR75 WDR77 WDR82 WRN WRNIP1 WTAP XAB2 XPO1 XPO5 XPO7 XPOT XRCC1 XRCC5 XRCC6 XRN1 XRN2 YARS1 YARS2 YBX1 YDJC YES1 YJEFN3 YLPM1 YRDC YTHDC2 YTHDF1 YTHDF2 YTHDF3 YWHAB YWHAE YWHAG YWHAH YWHAQ YWHAZ YY1 ZC3H11A ZC3H14 ZC3H15 ZC3H4 ZC3H7A ZC3HAV1 ZCCHC8 ZCCHC9 ZFAND1 ZFR ZMYND8 ZNF24 ZNF326 ZNF385A ZNF512 ZNF598 ZNF609 ZNF622 ZNF638 ZNHIT2 ZNRD2 ZSWIM8 ZW10
Column: 42003_2025_8688_MOESM4_ESM.xlsx-Hemidesmosomes-Byron_A_et_al_Nat_Commun_2015

Genes (851): AAK1 AARS1 AARSD1 ABCF3 ABI1 ACACA ACAN ACAT2 ACLY ACOT7 ACP1 ACSL3 ACTB ACTBL2 ACTL6A ACTN1 ACTN4 ACTR1A ACTR2 ACTR3 ADD1 ADSL ADSS2 AEBP1 AFAP1 AGO2 AHCY AHNAK AHSA1 AIMP1 AIMP2 AK2 AKAP12 AKAP9 AKR1A1 AKR7A2 ALDH16A1 ALDH18A1 ALDH1A3 ALDOA ALDOC ANK2 ANK3 ANKFY1 ANKRD17 ANPEP ANXA11 ANXA5 ANXA6 ANXA7 AP1B1 AP1G1 AP1M1 AP2A1 AP2A2 AP2B1 AP2M1 AP2S1 AP3M1 AP3S2 APC APEH APEX1 APOL2 ARAP1 ARFGEF1 ARFGEF2 ARHGAP35 ARHGDIA ARHGEF1 ARHGEF11 ARHGEF6 ARHGEF7 ARL1 ARL2 ARL8A ARMC9 ARPC1B ARPC2 ARPC3 ARPC5 ASCC3 ASNS ATIC ATP1A1 ATP2A2 ATP2B1 ATP6V0D1 ATP6V1A ATP6V1B2 ATP6V1C1 ATP6V1E1 ATP6V1H ATXN10 AUP1 BAG2 BAG6 BAIAP2 BAX BCAP31 BIRC6 BLVRA BPNT1 BRCC3 BSG BZW1 BZW2 C3 C8orf33 CACYBP CAD CALD1 CALM1 CALR CAMK2D CAND1 CAP1 CAPN2 CAPZA1 CAPZA2 CAPZB CARM1 CAV1 CBFB CBR3 CBX8 CCT2 CCT4 CCT5 CCT6A CCT7 CCT8 CD109 CD44 CD59 CDC37 CDC42BPA CDC42BPB CDK4 CFL1 CFL2 CHCHD3 CHORDC1 CIAO1 CIAO2B CIP2A CKAP4 CKAP5 CLASP1 CLASP2 CLIC1 CLIC4 CLINT1 CLIP1 CLTA CLTB CLTC CLUH CMPK1 CNN1 CNN2 CNN3 CNOT1 CNOT12 CNOT2 CNOT7 CNOT9 COBLL1 COL18A1 COL19A1 COL4A1 COL4A2 COL5A2 COL6A1 COL6A2 COL6A3 COLGALT1 COPA COPB1 COPB2 COPE COPG1 COPS3 COPS4 COPS5 COPS6 CORO1B CORO1C CORO2A CRIP2 CRTAP CS CSDE1 CSE1L CSK CSNK2A1 CSPG4 CSRP1 CSRP2 CTNNA1 CTNNB1 CTNND1 CTPS1 CTTN CTTNBP2NL CYB5R3 CYFIP1 CYGB CYRIB DARS1 DBN1 DBNL DCTN1 DCTN2 DDX19A DERA DHX30 DIAPH1 DIP2B DNAAF5 DNAJB6 DNAJC13 DNAJC3 DNAJC7 DNM1L DNM2 DOCK7 DPYSL2 DPYSL3 DST DSTN DTYMK DUSP3 DYNC1H1 DYNC1I2 DYNC1LI1 DYNC1LI2 DYNLL2 DYNLT3 ECPAS EDC4 EEA1 EEF1B2 EEF1D EEF1E1 EEF2 EHBP1 EHD2 EIF2A EIF2B1 EIF3G EIF3H EIF3I EIF3J EIF3M EIF4A1 EIF4B EIF5 EIF5A ELOB ELP1 EMP3 ENO1 ENO3 EPHA3 EPRS1 EPS15L1 EPS8 ERC1 ERLIN1 ERLIN2 ESD ESYT1 ETFB EXOC4 EZR FAF2 FAM91A1 FARP1 FASN FDPS FERMT2 FGB FGG FHL2 FHL3 FHOD1 FKBP10 FKBP3 FKBP4 FKBP9 FLII FLNA FLNB FLNC FLOT1 FLOT2 FMNL2 FN1 FRMD4A FSCN1 FUBP1 FUBP3 FXR2 G6PD GAK GALK1 GAPVD1 GART GCLM GCN1 GDI1 GDI2 GEMIN4 GEMIN5 GFPT1 GFUS GIGYF2 GIT1 GIT2 GLOD4 GLRX3 GMPPA GMPS GNA13 GNAI2 GNAI3 GNAO1 GNAS GNB4 GNPDA1 GOT1 GPD2 GPI GRB2 GRWD1 GSN GSPT1 GSR GSTM3 GSTO1 GSTP1 HARS1 HECTD1 HGS HIP1 HIP1R HK1 HK2 HLA-A HNRNPDL HNRNPF HOOK3 HSD17B11 HSD17B4 HSPA14 HSPA1A HSPA4 HSPA5 HSPA8 HSPBP1 HSPG2 HSPH1 HUWE1 HYOU1 IARS1 IDH1 IDH2 IKBKB ILK IMMT IMPDH1 IMPDH2 INPP5F IPO4 IPO5 IPO7 IPO9 IQGAP1 IQGAP2 IQGAP3 IRS2 ITGA5 ITGAV ITGB1 ITGB3 ITIH5 ITPR3 ITSN1 ITSN2 KANK1 KANK2 KARS1 KIAA1217 KIDINS220 KIF13B KIF14 KIF15 KIF1C KLC1 KLC2 KNTC1 KPNA3 KPNB1 KRT18 KRT19 KRT71 KTN1 LAMB1 LAMC1 LAP3 LARS1 LASP1 LCP1 LDHB LGALS3 LGALS8 LIMA1 LIMD1 LIMS1 LIN7C LMO7 LPP LPXN LRCH1 LRRC57 LRRC59 LRRFIP1 LRRFIP2 LSG1 LUZP1 MAGEA4 MAP1B MAP2K3 MAP4K4 MAPK1 MAPRE1 MAPRE2 MARK2 MAT2A MBNL1 MBP MCTS1 MDH1 METAP1 METTL13 MICAL3 MLST8 MMP2 MMS19 MOB4 MON2 MOV10 MPDZ MPRIP MPZ MRI1 MSN MTAP MTCH2 MTHFD1 MVP MYADM MYG1 MYH1 MYH10 MYH11 MYH14 MYH2 MYH6 MYH9 MYL12B MYL6 MYL6B MYO1B MYO1C MYO1D MYO5A MYOF NAA10 NAP1L1 NAP1L4 NAPA NARS1 NCAPD2 NCAPG NCK2 NCKAP1 NDRG1 NEK7 NES NF1 NHSL1 NIBAN2 NIT2 NLE1 NME2 NPEPPS NPLOC4 NRAS NSDHL NSF NT5E NUDC NUDT5 NUP93 OARD1 OLA1 OSTC OTUB1 P3H1 P4HA1 P4HA2 P4HB PA2G4 PABPC4 PACSIN2 PAFAH1B1 PAICS PAK2 PAK4 PALLD PALM2AKAP2 PARK7 PARVA PARVB PCBP2 PCID2 PCM1 PDCD10 PDCD6IP PDHB PDIA3 PDIA6 PDLIM4 PDLIM5 PDLIM7 PDXDC1 PEAK1 PEBP1 PFDN2 PFKL PGAM1 PGD PGK1 PHLDB1 PICALM PITPNA PITPNB PKN1 PLEC PLIN3 PLOD1 PLOD3 PLP2 PLS3 POLR2B POLR2C PPA1 PPFIA1 PPFIBP1 PPIA PPIB PPID PPP1CA PPP1CB PPP1R12A PPP1R12C PPP1R18 PPP1R9B PPP2CA PPP2R1A PPP2R2A PPP3CA PPP5C PPP6C PRAG1 PRDX1 PRDX4 PRDX5 PRDX6 PREP PREX1 PRKAG1 PRKAR1A PRKAR2A PRKAR2B PRKCD PRMT1 PRMT5 PRNP PRRC2A PSAT1 PSMA4 PSMA6 PSMB1 PSMB2 PSMB3 PSMB4 PSMB7 PSMC1 PSMC3 PSMC4 PSMC5 PSMC6 PSMD1 PSMD11 PSMD12 PSMD13 PSMD14 PSMD2 PSMD3 PSMD6 PSMD7 PSME3 PSMG2 PTBP1 PTBP3 PTGES3 PTK2 PTPN1 PTPN11 PTPN12 PTPN23 PURA PURB PXN PYCR3 PYGB QDPR RAB10 RAB12 RAB18 RAB1A RAB34 RAB5A RAB5B RABEP1 RAI14 RANGAP1 RAP1GDS1 RARS1 RASAL2 RBM4 RDX RNF213 RNH1 ROCK1 ROCK2 RPIA RPL21 RPL7A RPLP0 RPN1 RPS15 RPS27 RPS6 RPS6KA3 RRBP1 RRM1 RRM2 RSU1 RTN4 RUVBL1 RUVBL2 S100A10 S100A11 SACS SARM1 SCRIB SCYL1 SDF2L1 SEC23A SEC23B SEC24A SEC24C SEC31A SEH1L SEPTIN11 SEPTIN6 SEPTIN7 SEPTIN8 SEPTIN9 SERPINB6 SERPINH1 SFN SH3GL1 SH3KBP1 SIPA1L2 SKIC2 SKIC3 SKIC8 SLC25A6 SLC2A1 SMC2 SMC4 SMG8 SMS SND1 SNRNP40 SNTB1 SNTB2 SNX1 SNX12 SNX17 SNX18 SNX27 SORBS2 SORD SPAG9 SPCS2 SPECC1L SPTAN1 SPTBN1 SPTBN2 SQSTM1 SRC SRGAP2 SRM SRP54 SRPK1 ST13 STAT1 STAT3 STIP1 STK24 STOM STOML2 STRAP STRN STRN4 STUB1 SUGT1 SVIL SYNM SYNPO TAGLN TAGLN2 TALDO1 TANC1 TARS1 TBCB TBCD TBCE TCP1 TES TGM2 THBS1 TIAL1 TIMM50 TIMP2 TIPRL TJP1 TJP2 TLN1 TLN2 TMED10 TMED9 TMOD3 TNPO1 TNPO3 TNS3 TP53BP2 TPM1 TPM2 TPM3 TPM4 TPP2 TPT1 TRAPPC3 TRAPPC5 TRIM25 TRIM47 TRIOBP TRIP13 TRIP6 TRPV2 TSLIG3A TSN TTLL12 TUBA1B TUBA1C TUBA4A TUBB2A TUBB3 TUBB6 TUBG2 TUBGCP2 TUBGCP3 TWF1 TWF2 TXNL1 TXNRD1 TYMS UACA UBA1 UBAP2L UBE2D3 UBE2K UBE2L3 UBE2V2 UBR4 UBXN1 UBXN6 UCHL5 UGGT1 UGP2 UNC45A UPF1 UQCRC1 USP14 USP24 USP9X UTRN VAMP3 VASP VAT1 VBP1 VCL VCP VCPIP1 VDAC3 VPS16 VPS25 VPS26A VPS28 VPS29 VPS35 VTA1 WARS1 WDFY1 WDR1 WDR72 WDR77 WNK1 XPO1 XPO5 XPOT XPR1 XRCC6 YARS1 YBX3 YES1 YTHDF3 YWHAE YWHAG YWHAH YWHAQ ZG16B ZWILCH ZYX
Column: 42003_2025_8688_MOESM4_ESM.xlsx-Hemidesmosomes-Robertson_J_et_al_Nat_Commun_2015

Genes (145): AAK1 ACTN1 ACTN4 AFDN AKAP12 ALMS1 ANKS1A APC ARHGAP21 ARHGAP22 ARHGAP31 ARHGAP32 ARHGEF17 ARHGEF7 ASAP1 ATG2B ATXN2 BCAR1 BEST2 CACYBP CAMSAP1 CCDC88A CDC37 CEP192 CGN CNN3 COL8A1 CTNNA1 CTTNBP2NL DLG1 DLG5 DSP DVL3 ECD EFR3A ENAH EPB41L2 EPHA2 ERBIN FBLIM1 FBXO30 FERMT2 FLNC FRMD4A GAK GAPVD1 GIT1 GIT2 HAUS6 HSP90AB1 HSPG2 ILK ITGB1 JCAD KANK2 KTN1 LASP1 LATS1 LIMA1 LIMD1 LIMS1 LMO7 LPP LUZP1 LZTS2 MAP2 MARF1 MIB1 MICAL1 MICALL2 NACC1 NCK1 NCK2 NHSL1 NUDC NUMB NUP93 PAK1 PAK2 PAK3 PALLD PARVA PARVB PCM1 PDLIM1 PDLIM5 PDLIM7 PEAK1 PHACTR4 PHLDB1 PHLDB2 PPFIA1 PPFIBP1 PPP1R18 PPP2R3A PRAG1 PRRC2A PRRC2B PTCH1 PTK2 PTPN12 PXN RAB11FIP5 RANBP2 RAPGEF1 RAPH1 RC3H2 RPAP3 RSU1 SCRIB SEC16A SEC24B SH3KBP1 SHROOM4 SIPA1 SIPA1L1 SIPA1L3 SORBS1 SOS1 SPEG SPTAN1 STIP1 SUGT1 SYNPO TCP1 TJP1 TJP2 TLN1 TLN2 TNRC6A TNRC6B TNS1 TNS3 TRIP6 UBAP2 UNC5B USP6NL VASP VCL WDR44 XRN1 YEATS2 ZDHHC5 ZDHHC8 ZYX
Column: 42003_2025_8688_MOESM4_ESM.xlsx-Hemidesmosomes-Chastney_M_R_et_al_J_Cell_Biol_2020

Paper: PMC12373898 (part 2 of 3)
